Paper: PMC9966627
Source: Rummagene, which extracts columns of genes from supplementary tables. Genes are given as human symbols even where the study used another organism, and not in the table's order.

Column: ijms-24-03219.nxml--USPs
Caption: The findings detailed in this review are summarized in **Table 1**  Pathophysiological roles of USPs in metabolic disordersUSP2USP7USP15USP19USP20USP53USP18USP22USP1USP9XUSP21USP33USP4USP10USP14USP16USP36USP48USP5USP11USP17USP8
Genes (22): USP5 USP16 USP11 USP22 USP10 USP33 USP19 USP48 USP9X USP21 USP15 USP14 USP17L2 USP1 USP8 USP4 USP7 USP36 USP18 USP53 USP2 USP20
